Paper: PMC5928645
Source: Rummagene, which extracts columns of genes from supplementary tables. Genes are given as human symbols even where the study used another organism, and not in the table's order.

Column: mmr-17-05-6985.nxml--Gene_symbol
Caption: synthetase medium-chain family member 3 (ACSM3), protein S (α) (PROS1) and F11 receptor (F11R) (**Table IV**)  The top 10 intersected important DEGs of GO terms and pathways in group CACSM3PROS1F11RRXFP1CXCL14RIMS2EDNRAZFP36EDNRBSOXs17
Genes (9): RXFP1, F11R, PROS1, ZFP36, CXCL14, RIMS2, EDNRA, EDNRB, ACSM3
